Paper: PMC12547740
Gene lists read by software from the paper's tables and supplementary files (Rummagene). Names were converted to human gene symbols, whatever the organism studied; row order is not kept.

Column: mmc2.xlsx-Table_S1-Unnamed_3
Genes (135): COL3A1, TUBG1, XPA, COL1A2, ENTPD1, SHANK2, BAP1, MYH11, MYH8, NOTCH1, MED13, ATM, RAB39B, USP9X, NPRL2, FLNA, MEN1, NDC1, TTN, BRCA1, NF1, MSH6, DICER1, SMAD4, NPRL3, JAG1, OTUD3, CLCN4, IARS1, TSC1, CTDP1, TRPM4, XPNPEP3, FBN2, GDI1, SORL1, CEP290, PTPN14, UGP2, EFEMP1, PUF60, RB1CC1, UBE3A, KMT2C, CHEK2, PLCG2, GNB5, PAFAH1B1, RAD21, EPS8L2, DNAI1, XIAP, TFR2, PLXNA1, TBX20, DAB1, MEGF8, MFSD8, UNC13D, ADGRV1, COL5A1, CPOX, ZDHHC16, RYR1, TSC2, TGFB2, CACNA1C, SLC45A2, SYNE1, BLTP1, KRIT1, PPFIA1, KMT2A, RAD50, MBOAT7, HSD17B3, SMARCB1, MSH2, DSP, MYBPC3, MIB1, COL6A1, ANO10, THOC2, ALK, WDR45, ROBO4, BRCA2, CYLD, ATP2A1, PHRF1, TGFB3, RAD51C, ALPK3, KCNJ8, PLOD1, SLC20A2, IDUA, RPL5, ACTC1, GATA2, ERLIN2, PHIP, PMS2, AIFM1, GLI3, TAF2, COL4A1, KANSL1, FUZ, DDX3X, NONO, SMAD3, TBC1D7, NSD1, DNMT1, FLNC, PKD1, VPS13B, IVNS1ABP, CLTC, BCL11B, SLC6A1, CC2D2A, PTEN, ADGRG5, TUBA1A, PNPLA6, LZTR1, MSX2, IFT172, AR, FBN1, NAA15, MYH6
